Gene lists read by software from the paper's tables and supplementary files (Rummagene). Names were converted to human gene symbols, whatever the organism studied; row order is not kept.

Genes (13): ADAM28 BTG2 CABYR CD247 CD4 CD79A CIITA HOMER1 IKZF3 IL2RB MAGI2 TENT5C TGM2
Column: jpm-12-00958.nxml--Gene
Caption: with univariate analysis of patient groups defined using unsupervised clustering of BIO_13 expression values (**Table 3**)  Univariate risk stratification of MEL_TCGA (n = 390) and MIXED_ICI (n = 174) by overall survival with BIO_13. Log-rank test q-values are shown for risk stratification with groups defined by regularised Gaussian mixture modelling (please see methods). Asterisks (*) indicates q-value < 0.05ADAM28TGM2CD247CD4IKZF3TENT5CBTG2HOMER1CIITACABYRCD79AIL2RBMAGI2

Paper: PMC9225330
